Paper: PMC9167042
Gene lists read by software from the paper's tables and supplementary files (Rummagene). Names were converted to human gene symbols, whatever the organism studied; row order is not kept.

Column: v1.xml-TABLE_1-Gene
Genes (15): AKT1, RAD50, MEF2C, CCND2, NTRK3, PIK3CA, ATR, NF2, PIK3R1, ESR1, SYNE1, CTNNB1, TERT, FOXL2, NUP98
